Paper: PMC2903754
Gene lists read by software from the paper's tables and supplementary files (Rummagene). Names were converted to human gene symbols, whatever the organism studied; row order is not kept.

Column: v1.xml-Table_1-AO_OTA_Classification
Genes (6): NDUFA5, TBL1XR1, NUCLEOLIN, CD82, CKLF, NPM1
